Gene lists read by software from the paper's tables and supplementary files (Rummagene). Names were converted to human gene symbols, whatever the organism studied; row order is not kept.

Genes (22): ADAMTS13, AHSG, CD48, CDH5, CKM, CNTF, CRLF2, CSF3, CTSZ, DPT, DSC2, EPHB6, ERBB3, FASLG, IFNGR2, KLK7, PAK6, RGMA, RGMB, TGFBR3, TYRO3, VSIR
Column: 408_2021_Article_505.nxml--Protein

Paper: PMC8881240
